Source: Rummagene, which extracts columns of genes from supplementary tables. Genes are given as human symbols even where the study used another organism, and not in the table's order.

Genes (5): BAG5 DCT OR4F21 PTBP3 SP110
Column: Table_6.xlsx-Sheet1-Unnamed_1
Caption: BRF1, BRCA1 and BECN1, as screened using the tumor suppressor gene database (TSGene) ( **Supplementary Table 6**)  Click here for additional data file

Genes (7): CCL2 COA8 COL3A1 HSDL2 RAMP2 SP140 TGDS
Column: Table_6.xlsx-Sheet1-Unnamed_2
Caption: BRF1, BRCA1 and BECN1, as screened using the tumor suppressor gene database (TSGene) ( **Supplementary Table 6**)  Click here for additional data file

Genes (7): CCL7 GPR180 KIAA1958 KLC1 SP140L VPS25 ZNF596
Column: Table_6.xlsx-Sheet1-Unnamed_3
Caption: BRF1, BRCA1 and BECN1, as screened using the tumor suppressor gene database (TSGene) ( **Supplementary Table 6**)  Click here for additional data file

Genes (7): CCL11 FBXO25 INIP SOX21 SP100 WNK4 XRCC3
Column: Table_6.xlsx-Sheet1-Unnamed_4
Caption: BRF1, BRCA1 and BECN1, as screened using the tumor suppressor gene database (TSGene) ( **Supplementary Table 6**)  Click here for additional data file

Genes (6): ABCC4 CCL8 COA3 SNX30 TDRP ZFYVE21
Column: Table_6.xlsx-Sheet1-Unnamed_5
Caption: BRF1, BRCA1 and BECN1, as screened using the tumor suppressor gene database (TSGene) ( **Supplementary Table 6**)  Click here for additional data file

Genes (7): CAB39 CCL13 CLDN10 CNTD1 ERICH1 PPP1R13B SLC46A2
Column: Table_6.xlsx-Sheet1-Unnamed_6
Caption: BRF1, BRCA1 and BECN1, as screened using the tumor suppressor gene database (TSGene) ( **Supplementary Table 6**)  Click here for additional data file

Genes (6): BECN1 CCL1 COL5A2 DZIP1 ITM2C ZNF883
Column: Table_6.xlsx-Sheet1-Unnamed_7
Caption: BRF1, BRCA1 and BECN1, as screened using the tumor suppressor gene database (TSGene) ( **Supplementary Table 6**)  Click here for additional data file

Genes (5): ATP5MJ DLGAP2 DNAJC3 PSME3 ZFP37
Column: Table_6.xlsx-Sheet1-Unnamed_8
Caption: BRF1, BRCA1 and BECN1, as screened using the tumor suppressor gene database (TSGene) ( **Supplementary Table 6**)  Click here for additional data file

Genes (6): AOC2 CLN8 GPR55 TDRD9 TMEM132E UGGT2
Column: Table_6.xlsx-Sheet1-Unnamed_9
Caption: BRF1, BRCA1 and BECN1, as screened using the tumor suppressor gene database (TSGene) ( **Supplementary Table 6**)  Click here for additional data file

Genes (5): AOC3 ASPG CCT6B HS6ST3 WDR75
Column: Table_6.xlsx-Sheet1-Unnamed_10
Caption: BRF1, BRCA1 and BECN1, as screened using the tumor suppressor gene database (TSGene) ( **Supplementary Table 6**)  Click here for additional data file

Genes (5): OXGR1 SLC31A2 SLC40A1 SPATA3 ZNF830
Column: Table_6.xlsx-Sheet1-Unnamed_11
Caption: BRF1, BRCA1 and BECN1, as screened using the tumor suppressor gene database (TSGene) ( **Supplementary Table 6**)  Click here for additional data file

Genes (6): ARHGEF10 ASNSD1 C2orf72 FKBP15 LIG3 MBNL2
Column: Table_6.xlsx-Sheet1-Unnamed_12
Caption: BRF1, BRCA1 and BECN1, as screened using the tumor suppressor gene database (TSGene) ( **Supplementary Table 6**)  Click here for additional data file

Genes (6): ANKAR G6PC1 KBTBD11 PSMD1 RAP2A SLC31A1
Column: Table_6.xlsx-Sheet1-Unnamed_13
Caption: BRF1, BRCA1 and BECN1, as screened using the tumor suppressor gene database (TSGene) ( **Supplementary Table 6**)  Click here for additional data file

Genes (7): AARSD1 CDC26 HTR2B KIF26A MYOM2 OSGEPL1 RFFL
Column: Table_6.xlsx-Sheet1-Unnamed_14
Caption: BRF1, BRCA1 and BECN1, as screened using the tumor suppressor gene database (TSGene) ( **Supplementary Table 6**)  Click here for additional data file

Genes (6): ARMC9 C14orf180 ORMDL1 PRPF4 RAD51D RUNDC1
Column: Table_6.xlsx-Sheet1-Unnamed_15
Caption: BRF1, BRCA1 and BECN1, as screened using the tumor suppressor gene database (TSGene) ( **Supplementary Table 6**)  Click here for additional data file

Genes (5): FNDC8 PMS1 RNF183 RPL27 TMEM179
Column: Table_6.xlsx-Sheet1-Unnamed_16
Caption: BRF1, BRCA1 and BECN1, as screened using the tumor suppressor gene database (TSGene) ( **Supplementary Table 6**)  Click here for additional data file

Genes (5): B3GNT7 IFI35 MSTN NLE1 WDR31
Column: Table_6.xlsx-Sheet1-Unnamed_17
Caption: BRF1, BRCA1 and BECN1, as screened using the tumor suppressor gene database (TSGene) ( **Supplementary Table 6**)  Click here for additional data file

Genes (6): AKAP19 BSPRY INF2 NUCLEOLIN UNC45B VAT1
Column: Table_6.xlsx-Sheet1-Unnamed_18
Caption: BRF1, BRCA1 and BECN1, as screened using the tumor suppressor gene database (TSGene) ( **Supplementary Table 6**)  Click here for additional data file

Genes (5): ADSS1 HDHD3 HIBCH RND2 SLC35G3
Column: Table_6.xlsx-Sheet1-Unnamed_19
Caption: BRF1, BRCA1 and BECN1, as screened using the tumor suppressor gene database (TSGene) ( **Supplementary Table 6**)  Click here for additional data file

Genes (5): ALAD BRCA1 INPP1 SIVA1 SLFN5
Column: Table_6.xlsx-Sheet1-Unnamed_20
Caption: BRF1, BRCA1 and BECN1, as screened using the tumor suppressor gene database (TSGene) ( **Supplementary Table 6**)  Click here for additional data file

Genes (5): C9orf43 NBR1 NEMP2 SLFN12 ZBTB42
Column: Table_6.xlsx-Sheet1-Unnamed_22
Caption: BRF1, BRCA1 and BECN1, as screened using the tumor suppressor gene database (TSGene) ( **Supplementary Table 6**)  Click here for additional data file

Genes (5): NAB1 NMUR1 RGS3 SLFN13 TMEM106A
Column: Table_6.xlsx-Sheet1-Unnamed_23
Caption: BRF1, BRCA1 and BECN1, as screened using the tumor suppressor gene database (TSGene) ( **Supplementary Table 6**)  Click here for additional data file

Genes (5): CEP170B GLS SLFN12L TEX44 ZNF618
Column: Table_6.xlsx-Sheet1-Unnamed_24
Caption: BRF1, BRCA1 and BECN1, as screened using the tumor suppressor gene database (TSGene) ( **Supplementary Table 6**)  Click here for additional data file

Genes (6): AMBP ARL4D PLD4 PTMA SLFN14 STAT1
Column: Table_6.xlsx-Sheet1-Unnamed_25
Caption: BRF1, BRCA1 and BECN1, as screened using the tumor suppressor gene database (TSGene) ( **Supplementary Table 6**)  Click here for additional data file

Genes (5): GAS2L2 JAG2 MEOX1 ORM1 PDE6D
Column: Table_6.xlsx-Sheet1-Unnamed_30
Caption: BRF1, BRCA1 and BECN1, as screened using the tumor suppressor gene database (TSGene) ( **Supplementary Table 6**)  Click here for additional data file

Genes (5): COPS7B NUDT14 ORM2 PGBDF SOST
Column: Table_6.xlsx-Sheet1-Unnamed_31
Caption: BRF1, BRCA1 and BECN1, as screened using the tumor suppressor gene database (TSGene) ( **Supplementary Table 6**)  Click here for additional data file

Genes (5): ATP6V1G1 HEATR9 MPP3 NPPC PACS2
Column: Table_6.xlsx-Sheet1-Unnamed_34
Caption: BRF1, BRCA1 and BECN1, as screened using the tumor suppressor gene database (TSGene) ( **Supplementary Table 6**)  Click here for additional data file

Genes (5): CCL5 CD300LG DIS3L2 TEX22 TMEM268
Column: Table_6.xlsx-Sheet1-Unnamed_35
Caption: BRF1, BRCA1 and BECN1, as screened using the tumor suppressor gene database (TSGene) ( **Supplementary Table 6**)  Click here for additional data file

Genes (9): ACYP2 BCL2A1 EPO FGF6 GYPB PTGDS PTH TAF1L TP53AIP1
Column: Table_5.xlsx-Sheet1-Unnamed_7
Caption: = 0.035, Ras (P = 0.042), and pathways in cancer (p=0.039) signaling pathways ( **Supplementary Table 5**)  Click here for additional data file

Paper: PMC8794813
